Paper: PMC11104937
Source: Rummagene, which extracts columns of genes from supplementary tables. Genes are given as human symbols even where the study used another organism, and not in the table's order.

Column: v2.xml-Table_1-Gene
Genes (9): FOXO1, NAMPT, NMNAT1, NMNAT3, NMRK1, QPRT, SIRT1, SOD2, TFAM
